Source: Rummagene, which extracts columns of genes from supplementary tables. Genes are given as human symbols even where the study used another organism, and not in the table's order.

Genes (7): C5, C7, C3, C6, C2, C9, C4A
Column: main.nxml--Expert
Caption: **Table 5**  Comparison of assessment criteria on a pairwise basisWoC1C2C3C4C5C6C7C8C9

Paper: PMC9788993
